Source: Rummagene, which extracts columns of genes from supplementary tables. Genes are given as human symbols even where the study used another organism, and not in the table's order.

Genes (6): RAF1, MYC, ERBB3, FGFR1, CDK4, EGFR
Column: gi-2018-16-2-30.nxml--Gene
Caption: profiles in the primary tumors were largely consistent with those in the xenograft tumors (**Table 2**)  Comparison of CN alterations between primary tumors and xenograft tumorsHumanRAF1FGFR1MYCEGFRERBB3CDK4

Paper: PMC6187809
